Paper: PMC12334646
Source: Rummagene, which extracts columns of genes from supplementary tables. Genes are given as human symbols even where the study used another organism, and not in the table's order.

Column: 43856_2025_1069_MOESM2_ESM.pdf-7-Unnamed_0
Genes (5): FAU RPS26 RPS27 RPS28 RPS29
